Gene lists read by software from the paper's tables and supplementary files (Rummagene). Names were converted to human gene symbols, whatever the organism studied; row order is not kept.

Genes (347): ABCB4, ABHD6, ABI3, ACP3, ADAM15, ADAMTS14, ADAP2, ADCY7, ADTRP, AFDN, AFF3, AHR, AHRR, ANXA6, AP1S3, APBA1, APOBR, APOL6, ARHGAP20, ARHGAP22, ARPC1B, ASGR2, BAIAP2, BASP1, BATF3, BCL2A1, BCL6, BLNK, BTLA, BTN2A2, C10orf105, C1orf162, C4BPB, CA2, CALHM6, CAMK2D, CAMP, CAP1, CARD9, CCR1, CCR2, CCR5, CCR6, CD244, CD300A, CD300C, CD36, CD3E, CD74, CD79A, CD93, CDH1, CDH17, CDH23, CEMIP2, CES1, CFAP73, CFL1, CFLAR, CFP, CIITA, CLCN5, CLDND1, CLEC10A, CLEC17A, CLEC1A, CLEC4A, CLEC7A, CLEC9A, CLIC2, CLNK, CNIH3, CNR2, COL8A2, COTL1, CPNE5, CPPED1, CRIP3, CST3, CST5, CSTA, CTNND1, CTSH, CTSL, CTSV, CTSZ, CTTNBP2NL, CXCL14, CXCR3, CYB561, CYP2S1, CYRIA, CYTIP, DAB2, DAPP1, DCANP1, DENND5B, DGAT2, DLST, DNASE1L3, DPF3, DSE, DTX1, EGLN3, EMD, EMP1, ENTPD1, EPHB3, F11R, FAM221B, FAM43A, FBXO6, FGD2, FGL2, FGR, FLT3, FXYD2, FZD5, GAS2L3, GBP5, GEM, GHRL, GLG1, GLIPR2, GNG11, GNGT2, GPR162, GPR18, GPR68, GPRIN3, GSAP, GSDME, GSN, GTF2IRD1, GZMA, GZMH, HACD4, HAVCR2, HCK, HHEX, HIP1, HKDC1, HLA-DMA, HLA-DMB, HLA-DOA, HLA-DPA1, HLA-DPB1, HLA-DQA1, HLA-DQA2, HLA-DQB1, HLA-DQB2, HLA-DRA, HLA-DRB1, HLA-DRB4, HLA-DRB5, HS3ST3B1, HTR7, ICAM1, ID2, IDO2, IFI30, IFNGR1, IGSF6, IL13RA1, IL18BP, IL18RAP, IL1B, IL1RN, IL4I1, IL6R, IRF5, IRF8, ITGB7, ITM2C, JAML, JDP2, KCNK6, KCNQ1, KCTD12, KIAA0513, KLF4, KMO, LGALS2, LGALS3, LHFPL6, LIMA1, LIMS2, LMNA, LMO2, LPAR6, LRFN2, LRRK1, LSP1, LST1, LTA, LTB, LTBR, LY86, MAP2K1, MCOLN2, MEF2C, METRN, MPEG1, MPP3, MPZL2, MPZL3, MRC1, MS4A4A, MS4A6A, MS4A7, MVP, MYCL, MYO1E, MYO5C, MYO7B, MYOM1, NAGS, NAPSA, NCF2, NDRG2, NEK6, NFAM1, NLGN4X, NLRC4, NME8, NOD2, OGFRL1, P2RY6, PAK1, PDGFRB, PDLIM2, PEA15, PHLDA2, PIGR, PKIB, PLAU, PLBD1, PLCG2, PLCH1, PLD2, PLXNB2, PPM1J, PPP2R2B, PPT1, PRAG1, PRKCA, PROC, PRR5L, PSMB9, PSTPIP1, PTPN12, PTPRE, PTPRJ, RAB29, RAB31, RAB7B, RAP1A, RASAL1, RASGEF1B, RASL10A, RASSF4, RBM47, RELB, REPS2, RESF1, RGS12, RHOU, RIMS3, RNASET2, RPS6KA4, RUNX3, RXRA, S100A10, S100A12, S100A8, S100A9, S100B, SAMHD1, SAT1, SCIMP, SCN4B, SCPEP1, SDF2L1, SDS, SERPINB9, SERTAD3, SFTPD, SH2B2, SH2B3, SH3RF1, SHTN1, SIGLEC7, SIT1, SLA, SLAMF7, SLAMF8, SLC2A8, SLC4A3, SLC7A11, SLC8A1, SMARCA2, SNX22, SPATS2L, SPI1, SRC, SRMS, STK10, STK32C, STX3, SULF2, SYNPO2L, TBC1D9, TC2N, TFEB, TGFBI, THBD, THEMIS2, TIFAB, TLR10, TLR7, TMEM200A, TMSB10, TMSB4X, TNF, TNFAIP2, TNFRSF13C, TNFSF12, TNNI2, TNS3, TPK1, TSPAN15, TUBA4A, UGCG, UNC93B1, VASH1, VCAN, VSX1, WDFY4, XCL1, ZBTB46, ZFHX3, ZFP36L1, ZNF366, ZNF385A, ZNF503, ZNF652, ZYX
Column: ncomms11171-s2.xlsx-GATA3_repressed_genes-GeneSymbol
Caption: Supplementary Data 1Full micro-array data from control and GATA3 transduced CD34+ thymocytes, 48 hours following transduction. Data shows average of 3 independent experiments

Genes (234): ABCC5, ABHD12B, ADARB1, ADCYAP1, ADRA1D, AEBP1, AFF2, AGR2, AKR1C3, ALKBH2, ANXA1, ANXA8L1, APCDD1, AR, AREG, ARMCX1, ARRDC4, ATP6V0A1, ATP6V0A4, B9D1, BACE2, BACH2, BCL2L10, BCL7A, BEGAIN, BEX1, BIK, BNIP3L, C1orf105, CACNB2, CAMK4, CAVIN1, CCDC136, CCL1, CCL23, CCNI2, CCR8, CCR9, CDKN1C, CEBPE, CHD3, CHRNA6, CKAP4, CLC, CNRIP1, CPA3, CPNE7, CREB3L4, CRLF2, CRYGD, CSRP2, CTSF, CTTN, CX3CR1, CXCR6, CYTL1, DACH1, DAPL1, DBN1, DHRS3, DNTT, DPEP2, DRC10, DUOX2, EHD2, ELL2, ENO3, EPAS1, EVA1A, FAM117A, FAM171A1, FAM3B, FBP1, GAB2, GALC, GALNT14, GATA1, GCSAML, GDF11, GFI1B, GKAP1, GLCCI1, GP1BB, GPR155, GRK3, HDAC7, HDC, HERC6, HGF, HOMER3, HPGD, HPGDS, HS6ST1, HSD17B8, HSF5, ICA1, ICOSLG, IGLL1, IKZF2, IL13, IL2RA, IL32, IL33R, IL3RA, IL4, IL40, IL9R, INSM1, IRS2, ITGA4, ITGA6, ITGAM, ITPR2, JMY, JPH1, KATNAL2, KBTBD11, KCNH2, KIF3A, KLHL24, KLRG1, KRT1, LAX1, LDHC, LGALS12, LOC728392, LRP4, ME3, MEX3A, MFAP4, MME, MORN4, MSRB3, MTURN, MXD1, MYC, MYCN, MYOZ3, NECTIN3, NFE2, NID2, NR3C1, NR4A3, NT5M, NTNG2, NUDT8, ODAD4, OSBPL6, P2RY14, PALM, PDE4D, PDE7B, PGM2L1, PLAAT3, PLAAT4, PLAC9, PLCL1, PLD1, PLIN2, PNMT, POLM, PPM1H, PPP1R27, PRG2, PRSS2, PRSS57, PTDSS1, PTGDR2, PTGER3, PXYLP1, QPRT, RAB44, RASGRP1, RBM38, RDH10, RFX8, RGS9, RHBDD2, RNASE2, RNASE3, RNF43, SACK1F, SAMD13, SCN2A, SEMA4C, SETBP1, SHD, SIPA1L2, SIX5, SLC24A3, SLC25A29, SLC25A38, SLC27A2, SLC40A1, SLC45A3, SLIT1, SMAD3, SMARCD3, SMIM24, SMPD3, SMYD3, SORD, SPIRE2, SPON2, SPSB1, SRGN, ST3GAL1, STAR, STING1, SVOPL, TCF7, TERT, TESPA1, TFDP2, THBS4, TLE1, TLR4, TNFRSF4, TNFRSF8, TNFSF11, TPCN1, TPSAB1, TPSD1, TRIB2, TSC22D1, TSHR, TSPAN16, TXNRD3, VGF, VWCE, ZDHHC23, ZEB2, ZG16B, ZNF521
Column: ncomms11171-s2.xlsx-GATA3_upregulated_genes-GeneSymbol
Caption: Supplementary Data 1Full micro-array data from control and GATA3 transduced CD34+ thymocytes, 48 hours following transduction. Data shows average of 3 independent experiments

Genes (2279): A1BG, AAK1, AAMP, AASS, ABCA1, ABCA7, ABCB10, ABCC5, ABCE1, ABHD2, ABHD8, ABLIM1, ACAA2, ACAP1, ACAT1, ACBD3, ACBD7, ACIN1, ACKR3, ACOT1, ACOT11, ACOT7, ACP7, ACSF2, ACTR3C, ACTR6, ACVR2B, ACVRL1, ADA, ADAM15, ADAM21, ADAT1, ADAT2, ADAT3, ADCK2, ADCK5, ADCY6, ADCY7, ADCYAP1, ADD3, ADGRA3, ADGRL2, ADGRL3, ADORA2A, ADORA2B, ADSL, AEBP1, AFAP1L2, AFDN, AFMID, AFTPH, AGPAT2, AHCTF1, AHCY, AHDC1, AHI1, AHSA1, AHSP, AIDA, AIFM2, AK2, AK4, AKAP1, AKAP11, AKAP12, AKAP17A, AKAP5, AKNA, AKR1C3, AKR1C4, AKT1S1, AKT2, ALDH1A2, ALDOC, ALKBH4, ALOX12B, ALOX15, AMACR, AMDHD2, AMPD3, AMY1C, ANAPC1, ANAPC7, ANKLE2, ANKRD1, ANKRD17, ANKRD37, ANKRD9, ANKZF1, ANO8, ANTXR2, ANXA1, ANXA2R, ANXA3, ANXA5, ANXA7, AOC3, AP1B1, AP2S1, APBB1IP, APC, APEX1, APEX2, API5, APIP, APLN, APOBEC3C, APOBEC3D, APOBEC3G, APOBEC3H, APOL1, APOL3, APOL6, APP, AQP3, AR, ARAF, AREL1, ARF1, ARF3, ARF6, ARFIP2, ARHGAP11A, ARHGAP11B, ARHGAP29, ARHGAP33, ARHGAP4, ARHGAP44, ARHGEF25, ARID3B, ARID5A, ARL5B, ARL6IP1, ARMCX6, ARPC3, ARPP21, ARRB1, ARSA, ASB13, ASB9, ASPHD1, ATAD3B, ATF3, ATF5, ATF7IP, ATG4C, ATM, ATN1, ATOSB, ATP11A, ATP2A2, ATP2A3, ATP2B2, ATP5F1C, ATP5F1E, ATP5ME, ATP5MF, ATP5MG, ATP6V0A1, ATP6V0A4, ATP6V0E1, ATP6V0E2, ATP6V1C1, ATP8A1, ATP8A2, ATP8B3, ATRN, ATXN2L, ATXN3, AUH, AUP1, AURKB, AUTS2, AVP, AZIN1, B3GALT4, B3GNT3, B4GALT2, B4GALT3, B9D2, BACE1, BAG1, BAHCC1, BANF1, BAP1, BASP1, BATF, BATF3, BAX, BBS4, BBS5, BCAT1, BCDIN3D, BCL2A1, BCL2L11, BCL2L15, BCL9L, BCOR, BCR, BECN1, BEX2, BEX4, BHLHE40, BICD1, BIK, BIN1, BLK, BLOC1S1, BLVRA, BLVRB, BMAL2, BMF, BMS1, BMX, BNIP3, BNIP3L, BOLA1, BORCS8, BRIX1, BRK1, BSG, BTBD1, BTG2, BTN1A1, BTNL8, BTNL9, BZW2, C15orf40, C19orf25, C19orf33, C1GALT1, C1QTNF6, C1orf216, C1orf35, C1orf50, C2CD4D, C3AR1, C3orf70, C5orf58, C6orf47, C6orf52, C8G, C9orf43, C9orf72, CA5B, CAAP1, CAB39, CAB39L, CACFD1, CACNA1B, CACNA1C, CACNG3, CACTIN, CALCOCO1, CALHM3, CALM2, CALN1, CALR3, CALU, CALY, CAMK1D, CAMK2G, CAMK2N2, CAMKK1, CAMKK2, CANT1, CAPN13, CAPN15, CAPN2, CAPRIN1, CAPZB, CARD11, CARS1, CASKIN1, CASKIN2, CASP3, CASS4, CASTOR1, CAVIN1, CBFA2T3, CBL, CCDC102B, CCDC138, CCDC167, CCDC178, CCDC186, CCDC57, CCDC6, CCDC78, CCDC88B, CCDC90B, CCDC92, CCDC93, CCM2L, CCN1, CCNE2, CCNG1, CCNJL, CCNK, CCNY, CCR9, CCRL2, CCS, CD109, CD164, CD1B, CD2, CD247, CD276, CD28, CD300A, CD300C, CD34, CD3D, CD3G, CD4, CD44, CD46, CD47, CD52, CD53, CD63, CD70, CD72, CD83, CD86, CD8A, CD8B, CD99, CDAN1, CDC25A, CDC25B, CDC42BPA, CDC42EP5, CDH22, CDH4, CDIP1, CDK10, CDK3, CDK5R2, CDK5RAP3, CDKL5, CELA1, CELF1, CELF2, CELSR3, CEMIP2, CENPF, CENPM, CEP162, CEP350, CEP70, CEPT1, CES1, CFAP107, CFAP36, CFAP73, CFLAR, CFTR, CHAF1A, CHCHD3, CHD3, CHD4, CHD5, CHD7, CHPF2, CHRNA5, CHRNA9, CHRNB1, CHST10, CHST12, CIMIP2A, CIRBP, CKAP2, CLDN12, CLDN24, CLDN5, CLDN7, CLEC2D, CLEC7A, CLIC4, CLIP3, CLIP4, CLK4, CLN6, CLSPN, CLSTN3, CLTB, CMAS, CMTM3, CMTM6, CMTM8, CNIH3, CNKSR3, CNN2, CNOT4, CNR2, COBLL1, COL16A1, COL24A1, COL5A1, COLGALT1, COMMD7, COPS2, COPS3, COPS6, COQ8A, CORO2A, COTL1, COX15, COX20, COX6B2, COX7C, COX8A, CPA2, CPA4, CPA5, CPEB1, CPPED1, CPXM2, CR2, CRABP1, CRBN, CREB3L1, CREB3L2, CREB5, CREBZF, CREG1, CRLS1, CRTC1, CRYAA, CRYBA2, CRYBA4, CRYL1, CRYZ, CRYZL1, CSAG1, CSAG2, CSAG3, CSNK1G2, CSNK2A1, CSRNP1, CSRP1, CSRP2, CST3, CT47A11, CTCF, CTHRC1, CTRC, CTSA, CTSC, CTSG, CTSH, CTSL, CTXN1, CUTC, CXCL2, CXCL5, CXCR5, CXXC4, CXXC5, CYB5D1, CYB5R5, CYBC1, CYCS, CYFIP1, CYFIP2, CYP2J2, CYP2U1, CYRIB, CYSTM1, CYTH4, CZIB, DACH1, DAGLA, DBN1, DCAF1, DCAF13, DCAF8, DCDC2, DCP2, DCTD, DCTN6, DCUN1D3, DDC, DDI2, DDIAS, DDIT4, DDX24, DDX31, DDX3Y, DDX46, DDX50, DDX51, DDX60L, DEF6, DEFB129, DENND11, DENND5A, DEPDC5, DERL1, DFFB, DGAT2, DGCR8, DHCR24, DHRS12, DHRS7, DHX33, DHX40, DIAPH2, DIP2A, DIP2C, DIPK1A, DKK1, DLAT, DLG2, DLG4, DLGAP4, DLK2, DMPK, DMTN, DNAAF2, DNAH17, DNAJB2, DNAJC1, DNAJC11, DNAJC14, DNAJC3, DNAJC30, DNAJC7, DNASE2, DNM1, DNM1L, DNMT3B, DNTT, DOCK11, DOCK3, DOCK9, DOHH, DOK4, DPEP1, DPH2, DPP3, DPYSL2, DRAM1, DRC10, DRC5, DSPP, DSTN, DTL, DTX1, DUS2, DUSP15, DUSP2, DUSP22, DUSP8, DUX4, DVL2, DYTN, DZIP3, E2F3, E2F4, EARS2, EBPL, ECE1, ECRG4, EDARADD, EDEM3, EDRF1, EEA1, EEF1AKMT2, EEF1AKMT3, EEF1E1, EEF2, EEF2K, EFCAB12, EFCAB3, EFEMP1, EFNB2, EFR3A, EFR3B, EGFL7, EIF1AX, EIF2AK2, EIF2S2, EIF3C, EIF4A1, EIF4E, EIF5, ELFN1, ELMO1, ELOF1, ELOVL1, ELOVL4, ELOVL5, EME1, EMILIN1, EMILIN2, EML4, EN2, ENC1, ENDOD1, ENKD1, ENO1, ENOPH1, ENSA, ENTPD2, ENTREP3, EOGT, EPB41L1, EPB41L5, EPHB2, EPHB6, EPHX3, EPS8L3, EPSTI1, ERG28, ERGIC2, ERLIN2, ERLN, ERO1A, ESCO1, ESCO2, ESPN, ESRRA, ESYT3, ETF1, ETNK1, ETS2, EVL, EWSR1, EXOC6, EXOC7, EXOC8, EXOSC4, EXOSC5, EXTL3, EYA3, EZH1, F12, F13A1, F2RL2, FA2H, FAAP20, FABP5, FAHD2A, FAM110A, FAM111A, FAM117A, FAM117B, FAM133B, FAM156B, FAM162A, FAM163B, FAM171A2, FAM177B, FAM184A, FAM216A, FAM222B, FAM241A, FAM43A, FAM89B, FAN1, FAR1, FARP1, FARSB, FASN, FASTKD3, FAT1, FAT3, FAT4, FBLN2, FBRSL1, FBXL16, FBXO2, FBXO4, FBXW2, FCGRT, FCHSD1, FEZ2, FGD2, FGD3, FGF6, FGF7, FGFR1, FGR, FHDC1, FHIP2A, FHL2, FHOD1, FIZ1, FKBP1A, FKBP4, FKBP8, FKTN, FLOT1, FLT1, FMN1, FMNL3, FOLR1, FOXB1, FOXI3, FOXJ3, FOXK1, FOXO1, FOXRED2, FRA10AC1, FRMD1, FRMD4A, FSCN1, FTHL17, FUS, FUT4, FXN, FXYD2, FXYD5, FXYD6, FYB1, FYN, FZD2, G2E3, GAB2, GABARAPL2, GABRA3, GAD2, GADD45G, GAL, GALNT1, GALNT12, GALNT14, GALNT18, GALNT6, GALR3, GANAB, GAPVD1, GART, GATA6, GATAD1, GATD1, GATM, GBE1, GBP6, GCC2, GCH1, GCHFR, GCN1, GCNT1, GDAP1, GDE1, GDF11, GDI1, GDI2, GET1, GFI1B, GFM2, GFOD1, GFRA1, GGA1, GGA2, GHSR, GIGYF1, GIMAP1, GIMAP4, GIMAP5, GIMAP7, GIPC1, GJC1, GJC2, GLI4, GLIS1, GLRX2, GMPS, GNA15, GNAS, GNAZ, GNB3, GNG10, GNG11, GNG4, GNL3L, GNRHR, GOLGA6L10, GOLGB1, GOLIM4, GPAA1, GPAT2, GPAT4, GPD2, GPHN, GPI, GPR135, GPR150, GPR162, GPR63, GPR68, GPS2, GPSM1, GPSM2, GPSM3, GRAP2, GRB10, GREB1L, GRID1, GRID2IP, GRIN2C, GRK2, GRM8, GSC, GSKIP, GSPT1, GSR, GSTA4, GSTM3, GSTO1, GTF2H3, GTF3C1, GTF3C3, GTF3C5, GTPBP2, GUCY1A1, GUK1, GYPC, GZMB, GZMH, H1-0, H1-2, H1-4, H1-5, H1-7, H2AB2, H2AC1, H2AC12, H2AC13, H2AC14, H2AC15, H2AC16, H2AC17, H2AC19, H2AC20, H2AC21, H2AC6, H2AC7, H2AC8, H2BC11, H2BC12, H2BC13, H2BC14, H2BC15, H2BC17, H2BC18, H2BC26, H2BC3, H2BC5, H2BC9, H3C10, H3C11, H3C13, H3C15, H4C1, H4C11, H4C12, H4C13, H4C15, H4C16, H4C2, H4C3, H4C4, H4C6, H4C7, H4C8, H4C9, HACD2, HADHA, HBEGF, HBZ, HCN2, HCST, HDAC8, HDDC2, HDGF, HEATR1, HEATR3, HECTD3, HEMGN, HES1, HES4, HES6, HEXB, HEYL, HFE, HHEX, HID1, HINT2, HIRIP3, HK1, HK2, HKDC1, HLA-A, HLA-DQB1, HM13, HMG20B, HMGA2, HNRNPA0, HNRNPA3, HNRNPAB, HNRNPC, HNRNPD, HNRNPDL, HNRNPH1, HNRNPK, HNRNPUL1, HOMER3, HOOK3, HOXA10, HOXB2, HOXB5, HOXC4, HPRT1, HROB, HS6ST1, HSBP1, HSP90AB1, HSPA8, HSPA9, HSPH1, HTR2A, HTT, HYAL4, HYCC1, HYKK, IARS1, ICOS, ICOSLG, IDH1, IDH3B, IDH3G, IDI1, IDS, IER3IP1, IFFO2, IFI27, IFI44, IFIT2, IFITM1, IFITM3, IFT43, IFT54, IGF2R, IGFBP5, IGFBP6, IGFBP7, IGLL1, IGSF1, IKBKB, IKZF2, IL10RA, IL17RA, IL1RAPL1, IL23A, IL2RB, IL2RG, IL32, IL40, IL4R, IL6R, IL9R, ILK, ILRUN, IMPA1, IMPA2, IMPDH1, INA, INF2, ING4, ING5, INO80, INSIG1, INTS10, INTS13, IP6K2, IPO5, IPO7, IPPK, IRAG1, IRF1, IRF2BP2, IRF7, IRX1, IRX2, IRX4, ISCA1, ISG20, ITGA6, ITGAL, ITGB2, ITGB5, ITM2A, ITM2C, ITPKA, ITPR2, JAKMIP2, JAM3, JDP2, JPH1, JUN, KANSL3, KAT2A, KAT6B, KCNAB2, KCNH2, KCNK17, KCNMB1, KCP, KCTD11, KCTD12, KCTD17, KCTD9, KIAA0930, KIAA1549L, KICS2, KIF1C, KIF20B, KIF21B, KIR3DL3, KLF2, KLF6, KLF8, KLHL21, KLHL24, KLHL28, KLHL29, KLKB1, KMT2E, KPNA3, KRT1, KRT2, KRT26, KRT7, KRT72, KRTAP10-10, KRTAP11-1, KRTAP3-3, KRTAP4-11, KRTAP5-6, KRTAP9-1, KRTAP9-7, KYAT3, LAIR1, LAMB3, LAPTM4B, LAPTM5, LARP1B, LAT, LATS1, LBH, LBX1, LCE1B, LCE1C, LDAH, LDHA, LDLRAP1, LENG9, LETM1, LFNG, LGALS1, LGALS12, LGALS9, LGMN, LHFPL4, LHFPL6, LHX3, LIAT1, LIMCH1, LIMS1, LIN9, LINGO3, LIPI, LIPM, LMBR1, LMO1, LMO4, LMX1B, LOC728392, LOXL1, LPAR6, LPCAT2, LPCAT4, LPGAT1, LPXN, LRATD1, LRATD2, LRFN3, LRP3, LRP8, LRPPRC, LRRC28, LRRC30, LRRC37A2, LRRC37B, LRRC42, LRRC4C, LRRC7, LRRC8C, LRRN2, LSM14B, LSM7, LSS, LTA4H, LTB4R, LUZP1, LY6G5B, LY6H, LYL1, LYNX1, LYPLA1, LYST, LZTFL1, LZTS1, MACIR, MAD2L1, MADD, MAEA, MAFB, MAGOH, MAML1, MAMSTR, MAP1S, MAP2K3, MAP9, MAPK13, MAPK14, MAPK8IP1, MAPKAP1, MARCKSL1, MARCO, MARVELD1, MAS1L, MASTL, MAT2A, MAVS, MAZ, MBD6, MBP, MC2R, MCAM, MCL1, MCM4, MCM7, MCMBP, MCRIP1, MCTP1, MDFI, MDGA1, MDGA2, ME3, MEAK7, MECOM, MED1, MED10, MED12L, MED18, MED30, MEST, METRN, METTL18, METTL23, METTL6, MEX3A, MFHAS1, MFSD12, MGAT1, MGAT5, MGP, MGST2, MIA2, MICOS10, MICU1, MICU2, MIDEAS, MIDN, MIER2, MIOS, MLC1, MLKL, MLLT1, MLLT6, MMD, MMEL1, MMP17, MMP19, MOB4, MOCS1, MON1B, MORC3, MORN1, MPIG6B, MRFAP1, MRPL15, MRPL2, MRPL30, MRPL42, MRPL53, MRPS18C, MRPS25, MRPS30, MRPS34, MRS2, MSANTD4, MSRB3, MSTO1, MT-ATP8, MT-CO2, MT-CYB, MT-ND1, MT-ND2, MT-ND3, MT-ND4L, MT1B, MT1E, MT1H, MT1X, MT2A, MT3, MTA2, MTBP, MTCL3, MTDH, MTFP1, MTHFD2, MTRFR, MTRR, MUC2, MUC6, MVP, MX1, MXD1, MYADM, MYB, MYC, MYCL, MYCN, MYCT1, MYH11, MYH14, MYLIP, MYMK, MYO1B, MYO5C, MYO7B, MYOM2, MYOT, MYSM1, MYT1, MZB1, N4BP1, NAA25, NAALADL2, NAB2, NABP2, NAMPT, NANOS1, NAP1L1, NAP1L4, NARS1, NAV3, NBEAL2, NBPF14, NCAM1, NCF4, NCKAP1L, NCOA7, NDEL1, NDOR1, NDST1, NDST3, NDUFA12, NDUFA6, NDUFA7, NDUFAF3, NDUFAF4, NDUFB1, NDUFB11, NDUFS2, NECTIN1, NEIL2, NEURL4, NEXN, NF1, NFASC, NFATC1, NFE2, NFIA, NFKBIZ, NGFR, NID2, NIFK, NIN, NINJ2, NIPAL3, NKD2, NKX1-2, NKX2-3, NKX2-5, NKX3-1, NLGN4X, NLGN4Y, NLRC3, NMD3, NMRK1, NMT1, NNAT, NOC3L, NOL10, NOL3, NOM1, NOMO1, NOTCH1, NOTCH3, NPB, NPC2, NPDC1, NPEPPS, NPM1, NPPB, NPPC, NR1D2, NR2F6, NR3C1, NRARP, NREP, NRIP1, NRROS, NRSN2, NSF, NSUN2, NSUN5, NT5C2, NT5C3B, NT5DC1, NT5DC3, NT5M, NTNG2, NTRK3, NTSR1, NUBPL, NUDC, NUDT1, NUDT21, NUDT6, NUF2, NUP133, NUP54, NUP98, NUTM2F, NXF3, NYX, OAT, OBI1, ODR4, OGFOD2, OGFR, OLFM4, OLFML2B, OMA1, OPN3, OPTN, OR1L6, OR2H1, OR2L8, OR2M7, OR3A2, OR4A47, OR56A4, OR7E24, OR9A2, ORC5, ORM1, ORMDL2, OSBP2, OSBPL5, OSCAR, OSGIN1, OSTF1, OXSR1, P2RX5, P4HA1, PABPC4, PACRGL, PACS1, PAG1, PAK1, PAN3, PANK3, PANX1, PAOX, PAPOLA, PAPSS1, PARD3, PARG, PARL, PARP6, PARP8, PARPBP, PARVG, PAX8, PAXBP1, PCBP2, PCBP3, PCCB, PCDH8, PCDHA5, PCDHGA8, PCGF5, PCIF1, PCMT1, PCNX3, PCNX4, PCOLCE2, PCSK1N, PDCD10, PDCD7, PDE4DIP, PDE5A, PDE6H, PDIA5, PDIA6, PDIK1L, PDK1, PDK2, PDXDC1, PDZD8, PECAM1, PECR, PELI3, PEMT, PER2, PEX11B, PEX3, PEX39, PFDN1, PFDN6, PFKFB2, PFKFB3, PFKP, PGGHG, PGLYRP3, PGPEP1L, PGS1, PHF10, PHF14, PHF20L1, PHF21A, PHLDB1, PI4K2B, PIGS, PIGW, PIGZ, PIK3CD, PIK3R1, PIK3R6, PIP5K1C, PIPOX, PIR, PITPNB, PITPNM1, PJA1, PLA2G12A, PLA2G2A, PLAA, PLAAT4, PLAC1, PLAG1, PLAGL2, PLAU, PLCB2, PLCB4, PLCG1, PLCL2, PLCXD1, PLEKHA6, PLEKHB2, PLEKHG2, PLEKHG5, PLEKHN1, PLEKHO1, PLK1, PLK2, PLK3, PLOD1, PLP2, PLPP1, PLPP3, PLPP4, PLTP, PLXNA1, PLXND1, PM20D2, PMPCB, PMS2, PNKP, PNMA2, PNPLA2, PODN, PODXL, POGLUT1, POGLUT3, POLD2, POLE2, POLR1B, POLR2A, POLR2E, POLR2J2, POM121, POU2AF1, POU4F1, POU4F3, PPAN, PPAN-P2RY11, PPARA, PPARGC1B, PPCS, PPDPF, PPEF1, PPIE, PPIP5K1, PPM1A, PPM1N, PPP1CB, PPP1CC, PPP1R12B, PPP1R7, PPP2R1B, PPP3CA, PPP3R1, PPP6R2, PPT1, PPTC7, PPY, PRAF2, PRB1, PRB3, PRDX3, PRELID3B, PREP, PREX1, PRKAG1, PRKAG3, PRKCB, PRMT9, PRNP, PROCR, PROSER1, PRP4K, PRPF39, PRPS1, PRPS1L1, PRR12, PRR29, PRR7, PRRT4, PRSS38, PRSS57, PRUNE2, PSAP, PSMB10, PSMC3, PSMC5, PSMD2, PSMD3, PSPC1, PSTPIP1, PTBP2, PTCRA, PTGIR, PTK2B, PTMA, PTMS, PTPN18, PTPN23, PTPN3, PTPN6, PTPN7, PTPRC, PTPRD, PTPRF, PUM3, PUS7, PXMP2, PXN, R3HDM4, RAB11A, RAB11FIP1, RAB11FIP4, RAB11FIP5, RAB15, RAB33A, RAB40C, RAB43, RAB7B, RAB8B, RABGAP1, RABGGTB, RAC2, RAC3, RAD51AP1, RAD54B, RAG1, RALGDS, RANBP2, RANBP9, RAPGEF5, RARB, RASA4, RASAL1, RASAL3, RASEF, RASGEF1B, RASGRP1, RASGRP2, RASIP1, RASSF1, RAVER1, RBAK-RBAKDN, RBBP9, RBFOX2, RBM10, RBM12, RBM12B, RBM14, RBM3, RBM33, RBMX2, RCAN3, RCBTB2, RCN1, RCOR2, RDM1, REEP2, REEP5, REG4, REPIN1, RETSAT, RFC3, RFLNB, RFXANK, RGL4, RGPD1, RGPD5, RGS10, RGS11, RGS12, RGS18, RHBDF2, RHBDL1, RHCG, RHEX, RHOB, RHOH, RIC3, RIF1, RIMBP3, RIMKLA, RIOX2, RLIG1, RMND5B, RNASE6, RNASEK, RNF150, RNF168, RNF170, RNF208, RNF222, RNH1, RNPC3, RNPEP, ROCK1, ROMO1, RORC, RPF2, RPL15, RPL22, RPL37, RPL7L1, RPP40, RPRD1A, RPRD2, RPRML, RPS27, RPS4X, RPS6, RPS6KA3, RPS6KB1, RRH, RRP1, RSL1D1, RSPH1, RSPH9, RSRC2, RTL6, RTN4, RUFY1, RUNDC1, RUNX3, RUSF1, RUVBL1, RXFP4, RXRB, S100A4, S100A9, S100Z, S1PR5, SAAL1, SACK1G, SAFB2, SAMD12, SAMD4A, SAMSN1, SASH3, SATB1, SBNO1, SCAI, SCAMP1, SCD5, SCGB3A1, SCHIP1, SCN2A, SCN2B, SCP2, SCRN1, SCUBE1, SDR39U1, SEC11C, SEC63, SECISBP2L, SEH1L, SEL1L, SEL1L3, SELENOH, SELENOI, SELENOP, SELL, SEMA7A, SERHL2, SERINC3, SERINC5, SERPINA6, SERPINB6, SERPINE2, SET, SETBP1, SETD7, SF1, SF3A1, SF3A2, SFTPA2, SFXN4, SGK3, SGO1, SGSM3, SH2B1, SH2D1A, SH2D2A, SH2D3A, SH3BP4, SH3GL1, SH3GL3, SH3KBP1, SH3TC1, SHISA9, SHMT1, SHOX, SIMC1, SIPA1L2, SIRAL2, SIRPG, SIT1, SIX5, SKA2, SKP1, SLA, SLA2, SLC12A2, SLC12A6, SLC16A3, SLC16A4, SLC17A9, SLC1A5, SLC22A16, SLC25A27, SLC25A29, SLC25A32, SLC25A37, SLC25A38, SLC25A4, SLC27A1, SLC2A1, SLC2A9, SLC30A9, SLC35B3, SLC35E2B, SLC35F2, SLC36A4, SLC38A12, SLC38A7, SLC39A14, SLC39A7, SLC3A2, SLC40A1, SLC41A1, SLC43A3, SLC44A1, SLC45A3, SLC51A, SLC52A1, SLC6A9, SLC75A1, SLC7A10, SLC7A2, SLC9A4, SLC9A7, SLCO4A1, SLF1, SLIT3, SLITRK5, SLTM, SLX9, SMAP2, SMARCB1, SMARCD1, SMARCD2, SMARCD3, SMCO4, SMG5, SMIM14, SMIM7, SMNDC1, SMOX, SMS, SNAI1, SNORC, SNRNP40, SNRNP70, SNTG2, SNX29, SNX3, SNX5, SOCS5, SORBS2, SORBS3, SP8, SPACDR, SPAG7, SPANXB1, SPATA21, SPATA2L, SPC24, SPECC1L, SPEF1, SPHK1, SPI1, SPIRE2, SPNS2, SPNS3, SPOCD1, SPOCK2, SPON2, SPRR2D, SPRTN, SPRY1, SPRY2, SPSB1, SPSB2, SPSB4, SPTA1, SPTAN1, SPTBN4, SRBD1, SREK1, SREK1IP1, SRGAP2C, SRGN, SRM, SRP19, SRP68, SRP9, SRPK2, SRSF1, SRSF9, SS18L1, SSX2, ST14, ST3GAL4, ST6GALNAC1, ST8SIA1, STAG3, STIP1, STK10, STK11, STOML1, STON2, STRA6, STRN4, STT3B, STXBP1, SUCLG2, SUGT1, SULT1A4, SUN2, SUPV3L1, SUSD4, SUSD6, SV2A, SYBU, SYCE2, SYNE1, SYNE3, SYNGR1, SYPL1, SYT1, TAB2, TAC3, TADA1, TAF10, TAF1D, TAF6L, TAGLN2, TAMALIN, TAP1, TAPT1, TARBP1, TARP, TASP1, TAX1BP3, TBC1D10B, TBC1D17, TBC1D24, TBC1D2B, TBC1D5, TBCD, TBL1X, TBX6, TBXA2R, TCEA1, TCEA2, TCEAL5, TCERG1, TCF20, TCF4, TCF7, TCP1, TCTN1, TEAD3, TEAD4, TENM4, TENT5A, TERF2IP, TERT, TESK1, TET1, TEX19, TFAM, TFB2M, TFCP2, TFDP1, TFDP2, TFEB, TFPI, TFRC, TGDS, TGFB3, TGFBR1, THADA, THAP1, THAP5, THBS1, THSD1, TIMM17B, TIMM23, TIMM8B, TLE1, TLR5, TLR9, TMBIM1, TMCO2, TMED3, TMED5, TMED9, TMEM107, TMEM123, TMEM125, TMEM131L, TMEM132C, TMEM132D, TMEM141, TMEM151B, TMEM154, TMEM158, TMEM164, TMEM165, TMEM170B, TMEM181, TMEM208, TMEM209, TMEM219, TMEM230, TMEM236, TMEM254, TMEM256, TMEM266, TMEM35A, TMEM43, TMEM64, TMEM74, TMEM81, TMEM8B, TMEM92, TMEM94, TMOD2, TMPO, TMSB10, TMT1A, TMTC1, TNFAIP8, TNFRSF14, TNFRSF1A, TNFRSF21, TNFRSF4, TNFRSF8, TNFSF4, TNIP2, TNNI1, TNNT1, TNRC18, TNS1, TNXB, TOMM20L, TOMM40, TOMM70, TOR1AIP1, TOR1AIP2, TOR2A, TOR3A, TP53INP1, TPD52, TPM3, TPPP, TRAF3, TRAF3IP3, TRAF5, TRAFD1, TRAK1, TRAM2, TRANK1, TRAP1, TRIB1, TRIB3, TRIM4, TRIM47, TRIM58, TRIM65, TRIP13, TRMO, TRMT11, TRMT2B, TRMT61B, TRNT1, TSC1, TSC22D1, TSEN15, TSLIG2, TSPAN11, TSPAN13, TSPAN14, TSPAN4, TSPAN7, TST, TSTD2, TTC28, TTC7B, TUBA3D, TUBB, TULP3, TUSC1, TUSC2, TUT1, TWF2, TXN2, TXNDC12, TXNDC5, TXNDC9, TXNIP, TXNRD3, TYK2, UAP1, UBA5, UBAP2, UBASH3A, UBASH3B, UBE2D3, UBE2E2, UBE2Z, UBE3C, UBP1, UBQLNL, UBXN1, UBXN7, UBXN8, UCHL5, UCN, UCP2, UCP3, UFSP1, UGT1A6, ULBP1, ULK3, UMODL1, UNC119, UNC93B1, UNKL, UPF3B, URB2, URI1, USE1, USP1, USP11, USP14, USP17L2, USP43, USP44, USP45, USP7, USP9X, UTF1, UTS2R, VAC14, VAMP2, VAMP3, VAMP5, VAPA, VASP, VAV3, VCL, VCY, VDAC1, VDR, VIPR2, VIRMA, VKORC1, VLDLR, VMA21, VPREB1, VPS26A, VPS28, VPS36, VPS52, VSIG10, VWA1, VWA2, VWDE, WBP2, WDR24, WDR3, WDR41, WDR45, WDR6, WDR75, WDR89, WIPF1, WLS, WNT5A, WT1, XAB2, XAF1, XAGE3, XIAP, XPNPEP2, XPO5, XPOT, XRN2, XXYLT1, XYLB, XYLT1, YARS1, YBX3, YIPF4, YJEFN3, YPEL4, YWHAQ, YWHAZ, ZBTB2, ZBTB21, ZBTB8A, ZC3H14, ZC3H3, ZC3HAV1, ZC3HAV1L, ZDHHC20, ZDHHC3, ZDHHC7, ZFAND1, ZFAND4, ZFHX3, ZFP36L1, ZFP36L2, ZFR, ZFYVE1, ZMIZ1, ZMYM5, ZMYND11, ZMYND19, ZNF100, ZNF121, ZNF124, ZNF138, ZNF146, ZNF157, ZNF160, ZNF182, ZNF2, ZNF205, ZNF215, ZNF219, ZNF236, ZNF250, ZNF253, ZNF267, ZNF275, ZNF28, ZNF280C, ZNF292, ZNF30, ZNF320, ZNF331, ZNF337, ZNF33A, ZNF354B, ZNF385C, ZNF396, ZNF41, ZNF44, ZNF467, ZNF471, ZNF497, ZNF518A, ZNF521, ZNF551, ZNF562, ZNF57, ZNF580, ZNF589, ZNF592, ZNF600, ZNF630, ZNF654, ZNF664, ZNF678, ZNF695, ZNF71, ZNF711, ZNF721, ZNF74, ZNF750, ZNF765, ZNF77, ZNF771, ZNF786, ZNF791, ZNF792, ZNF83, ZNF837, ZNF843, ZNF850, ZNF90, ZNRF1, ZSCAN2, ZSWIM4, ZW10, ZWILCH, ZXDC
Column: ncomms11171-s3.xlsx-sig_diff-GeneSymbol
Caption: Supplementary Data 2Full micro-array data from GATA3 versus control shRNA transduced RPMI-8402 cells, 48 hours following transduction. Data shows average of 2 independent experiments

Paper: PMC4823830 (part 1 of 4)
